Gene lists read by software from the paper's tables and supplementary files (Rummagene). Names were converted to human gene symbols, whatever the organism studied; row order is not kept.

Genes (22): PSMD3, CCNL1, COBLL1, THADA, TRAM2, SF3B5, GSDMC, RPN1, VEGFA, CDK6, PLAGL1, GCKR, GNL3, CDH13, RETN, HCAR2, XAB2, ZFP36L2, SLC32A1, CMIP, PEPD, ADIPOQ
Column: pone.0286981.s002.xlsx-S1_Table_-_main_SNPs-Nearest_gene
Caption: SNPs were derived, respectively, for European and East Asian populations from their respective studies (**S1 Table**)  Main SNPs.(XLSX)  Click here for additional data file

Paper: PMC10256188
